Paper: PMC12297295
Source: Rummagene, which extracts columns of genes from supplementary tables. Genes are given as human symbols even where the study used another organism, and not in the table's order.

Column: 41467_2025_62215_MOESM9_ESM.xlsx-Fig_S14a-Description
Genes (38): CDK12, CDK19, CHD9, DBF4, EHHADH, ERI1, FAM204A, GLOD4, HEBP1, ITPR3, KIAA0753, LDB1, METTL16, MRPS35, NAGPA, NLGN2, PEX1, PLEKHA7, PLOD3, PRRC2A, RABEP1, RAD51D, RBL2, RHNO1, SF3B4, SFXN4, SLFN13, SMARCC2, SMCR8, SP110, TADA2A, TM7SF3, TRIM16, TSC22D4, TSFM, USP24, ZNF24, ZZEF1

Column: 41467_2025_62215_MOESM9_ESM.xlsx-Fig_S14b-Description
Genes (39): ATXN2L, C3orf38, CHD9, COTL1, DUSP14, ERI1, GLOD4, HINT1, IDUA, IPO11, KIAA0753, MFAP3, MRPS35, NLGN2, OMA1, PEAR1, PHC3, PLA2G15, PMF1, PRRC2A, RAB11FIP5, RABEP1, RAD51D, RBL2, RBM26, RBM5, RHNO1, SCLY, SLFN13, SMARCC2, SMCR8, SPRED2, TADA2A, TATDN2, TM7SF3, TRIM16, TRMT2A, ZNF692, ZZEF1
